Source: Rummagene, which extracts columns of genes from supplementary tables. Genes are given as human symbols even where the study used another organism, and not in the table's order.

Genes (22): ASPH CD99 CDH11 CDH2 COL12A1 COL4A1 CRTAP EXT2 GALNT10 GREM1 IL6ST ITGA5 LAMB1 LOX MXRA8 NID2 P3H1 PAPPA PROCR SRPX2 TPD52L2 VCAN
Column: oncotarget-03-267.nxml--Gene_Name
Caption: tissues. Our results designated 22 proteins as smooth muscle-expressed or -specific (Figure 4B, Table **1**)ASPHCD99CDH11CDH2COL12A1COL4A1CRTAPEXT2GALNT10GREM1IL6STITGA5LAMB1LEPRE1LOXMXRA8NID2PAPPAPROCRSRPX2TPD52L2VCAN

Paper: PMC3359884
